Paper: PMC12402222
Source: Rummagene, which extracts columns of genes from supplementary tables. Genes are given as human symbols even where the study used another organism, and not in the table's order.

Column: 41431_2025_1835_MOESM1_ESM.xlsx-Table_2-Unnamed_1; 41431_2025_1835_MOESM1_ESM.xlsx-Table_4-Unnamed_1
Genes (560): AAAS ABCA12 ABCA3 ABCA4 ABCB11 ABCB4 ABCC2 ABCC8 ABCD1 ACAD9 ACADM ACADVL ACAT1 ACOX1 ACSF3 ADA ADAMTS2 ADAMTSL4 ADGRG1 ADGRV1 AGA AGL AGPS AGXT AHI1 AIPL1 AIRE ALDH3A2 ALDH7A1 ALDOB ALG1 ALG13 ALG6 ALMS1 ALPL AMN AMT ANO10 AP1S1 AQP2 AR ARG1 ARL6 ARSA ARSB ARSL ARX ASL ASNS ASPA ASS1 ATM ATP6V1B1 ATP7A ATP7B ATP8B1 ATRX AVPR2 BBS1 BBS10 BBS12 BBS2 BBS4 BBS5 BBS7 BBS9 BCKDHA BCKDHB BCS1L BLM BLOC1S3 BLOC1S6 BMP1 BRIP1 BSND BTD BTK CAD CANT1 CAPN3 CASQ2 CBS CC2D1A CC2D2A CCDC39 CCDC88C CCN6 CD3D CD3E CD40 CD40LG CD59 CDH23 CEP152 CEP290 CERKL CFTR CHAT CHM CHRNE CHRNG CIITA CLCN1 CLN3 CLN5 CLN6 CLN8 CLRN1 CNGB3 COL11A2 COL17A1 COL27A1 COL4A3 COL4A4 COL4A5 COL7A1 COX15 CPS1 CPT1A CPT2 CRB1 CRTAP CTNS CTSA CTSC CTSD CTSK CYBA CYBB CYP11A1 CYP11B1 CYP11B2 CYP17A1 CYP19A1 CYP1B1 CYP21A2 CYP27A1 CYP27B1 CYP7B1 DBT DCAF17 DCLRE1C DDX11 DGAT1 DGUOK DHCR7 DHDDS DKC1 DLD DLL3 DMD DNAAF19 DNAH11 DNAH5 DNAI1 DNAI2 DNMT3B DOK7 DUOX2 DYNC2H1 DYSF EDA EIF2AK3 EIF2B1 EIF2B2 EIF2B3 EIF2B4 EIF2B5 ELP1 EMD EPG5 ERCC2 ERCC6 ERCC8 ESCO2 ETFA ETFB ETFDH ETHE1 EVC EVC2 EXOSC3 EYS F2 F5 F9 FAH FAM161A FANCA FANCB FANCC FANCD2 FANCE FANCG FANCI FANCL FBP1 FBXO7 FH FHL1 FKBP10 FKRP FKTN FMO3 FOXN1 FOXRED1 FRAS1 FREM2 FUCA1 G6PC1 G6PC3 G6PD GAA GALC GALE GALK1 GALNS GALNT3 GALT GAMT GATM GBA1 GBE1 GCDH GCH1 GDF5 GFM1 GHR GJB1 GJB2 GLA GLB1 GLDC GLE1 GNE GNPAT GNPTAB GNPTG GNS GORAB GP9 GRHPR GRIP1 GSS GTPBP1 GUCY2D GUSB HADH HADHA HADHB HAMP HAX1 HBB HCFC1 HEXA HEXB HFE HGD HGSNAT HJV HLCS HMGCL HMOX1 HOGA1 HPD HPRT1 HPS1 HPS3 HPS4 HPS5 HPS6 HSD17B10 HSD17B3 HSD17B4 HSD3B2 HYAL1 HYLS1 IDS IDUA IGHMBP2 IKBKB IL2RG IL7R INVS ITGA6 ITGB3 ITGB4 IVD JAK3 KCNJ1 KCNJ11 L1CAM LAMA2 LAMA3 LAMB3 LAMC2 LARGE1 LCA5 LDLR LDLRAP1 LHX3 LIFR LIG4 LIPA LMBRD1 LOXHD1 LPL LRAT LRP2 LRPPRC LYST MAK MAN2B1 MANBA MCCC1 MCEE MCOLN1 MCPH1 MECP2 MECR MED17 MEFV MESP2 MFSD8 MID1 MKKS MKS1 MLC1 MLYCD MMAA MMAB MMACHC MMADHC MMUT MOCS1 MOCS2 MPI MPL MPV17 MRE11 MTHFR MTM1 MTR MTRR MTTP MUSK MVK MYO15A MYO7A NAGA NAGLU NAGS NBN NCF2 NDRG1 NDUFAF2 NDUFAF5 NDUFS4 NDUFS6 NDUFS7 NDUFV1 NEB NEU1 NGLY1 NPC1 NPC2 NPHP1 NPHS1 NPHS2 NR0B1 NSMCE3 NTRK1 OAT OCA2 OCRL OPA3 OSTM1 OTC OTOA OTOF P3H1 PAH PANK2 PC PCBD1 PCCA PCCB PCDH15 PCNT PDHA1 PDHB PEPD PET100 PEX1 PEX10 PEX12 PEX13 PEX16 PEX2 PEX26 PEX5 PEX6 PEX7 PFKM PGM3 PHGDH PHKB PHKG2 PHYH PIGN PJVK PKHD1 PLA2G6 PLEKHG5 PLOD1 PLP1 PMM2 PNPO POLG POLH POMGNT1 POMT1 POMT2 POR POU1F1 PPT1 PRCD PRDM5 PRF1 PROP1 PRPS1 PSAP PTPRC PTS PUS1 PYGM QDPR RAB23 RAG1 RAG2 RAPSN RARS2 RDH12 RLBP1 RNASEH2A RNASEH2B RNASEH2C RP2 RPE65 RPGRIP1L RS1 RTEL1 RXYLT1 RYR1 SACS SAMD9 SAMHD1 SCO2 SEC23B SEPSECS SERPINA1 SGCA SGCB SGCD SGCG SGSH SKIC2 SKIC3 SLC12A1 SLC12A3 SLC12A6 SLC17A5 SLC19A2 SLC19A3 SLC1A4 SLC22A5 SLC25A13 SLC25A15 SLC25A20 SLC26A2 SLC26A3 SLC26A4 SLC27A4 SLC35A3 SLC37A4 SLC38A8 SLC39A4 SLC45A2 SLC4A11 SLC5A5 SLC6A8 SLC7A7 SMN1 SMPD1 SNAP29 SPG11 SPR SRD5A2 ST3GAL5 STAR STX11 STXBP2 SUMF1 SUOX SURF1 SYNE4 TANGO2 TAT TBCD TBCE TCIRG1 TCN2 TECPR2 TERT TF TFR2 TG TGM1 TH TK2 TMC1 TMEM216 TMEM67 TMPRSS3 TPO TPP1 TREX1 TRIM32 TRIM37 TRMU TSEN54 TSFM TSHB TSHR TTPA TULP1 TYMP TYR TYRP1 UBR1 UNC13D USH1C USH2A VDR VLDLR VPS11 VPS13A VPS13B VPS45 VPS53 VRK1 VSX2 WAS WNT10A WRN XPA XPC ZBTB24 ZFYVE26 ZNF469
